Paper: PMC7112520
Source: Rummagene, which extracts columns of genes from supplementary tables. Genes are given as human symbols even where the study used another organism, and not in the table's order.

Column: main.nxml--PRDX_type
Caption: atherosclerosis, RA and obesity. The relationship between inflammatory diseases and PRDXs is summarized in **Table 4**  Summary of function of PRDX subfamily in different inflammatory disease typesPRDX1Rheumatoid arthritisPRDX2PRDX3PRDX4Non-benefit effectObesityPRDX6
Genes (5): PRDX1, PRDX2, PRDX3, PRDX4, PRDX6
